Paper: PMC7106732
Source: Rummagene, which extracts columns of genes from supplementary tables. Genes are given as human symbols even where the study used another organism, and not in the table's order.

Column: 13578_2020_Article_415.nxml--Histone_chaperone
Caption: of inducing breast cancer and breast cancer associated metastasis has been stated in Table **1**  Histone chaperones in breast cancer metastasisAPLFHJURPDAXXDEKANP32EASF1FACTNPM1
Genes (7): ANP32E APLF DAXX DEK HJURP NPM1 SSRP1
